Paper: PMC11729026
Gene lists read by software from the paper's tables and supplementary files (Rummagene). Names were converted to human gene symbols, whatever the organism studied; row order is not kept.

Column: JMAU-12-193.nxml-Table_1-Antibody
Genes (7): BCL6 CD38 FOXP1 MME MYC PDLIM7 TNFRSF8

Column: JMAU-12-193.nxml-Table_2-Antibody
Genes (7): BCL2 BCL6 CD38 FOXP1 MME MYC TNFRSF8
